Paper: PMC13398363
Gene lists read by software from the paper's tables and supplementary files (Rummagene). Names were converted to human gene symbols, whatever the organism studied; row order is not kept.

Column: MOL2-9999-0-s001.docx-0-Gene; MOL2-20-2805-s001.docx-0-Gene
Genes (9): ACTB, AREG, ERBB4, ETV4, GAPDH, MKI67, RB1, STAT1, THBS1
